Paper: PMC4718686
Source: Rummagene, which extracts columns of genes from supplementary tables. Genes are given as human symbols even where the study used another organism, and not in the table's order.

Column: pone.0145576.s007.docx-0-Tests_of_Normality
Caption: data exhibited a departure from normal statistical distributions as indicated by the Shapiro-wilk test (**S1 Table**)  Showing the results of the test for normality of the data.(DOCX)  Click here for additional data file
Genes (10): IL18, CXCL8, IL6, IL4, IL10, IL1B, IFNG, IL2, LTA, TNF
